Paper: PMC4536993
Source: Rummagene, which extracts columns of genes from supplementary tables. Genes are given as human symbols even where the study used another organism, and not in the table's order.

Column: oncotarget-06-12984-s003.xls-Sheet1-Symbol
Caption: of differentially expressed genes are given in Supplemental Table I, Supplemental Table II, and **Supplemental Table III**
Genes (1639): A2M AAMDC AARS1 ABI3BP ABLIM1 ACACB ACADL ACADM ACAT1 ACKR3 ACLY ACO1 ACP1 ACSL1 ACTC1 ACTG2 ACTN1 ACTN4 ACTR6 ACVR1 ADAMTS1 ADAMTS8 ADARB1 ADCY3 ADD1 ADGRF5 ADGRL2 ADH1A ADH1B ADO ADRA1B AEBP1 AGO2 AHCY AHCYL1 AIF1L AIMP2 AK2 AKAP11 AKIRIN1 AKR1C3 ALCAM ALDH18A1 ALDH1B1 ALDH2 ALDH3A2 ALDH9A1 ALG5 ALKBH3 ALKBH5 AMD1 ANAPC16 ANAPC4 ANG ANGEL2 ANGPTL2 ANKDD1A ANKRD35 ANKRD46 ANO1 ANP32B ANTXR1 ANXA7 AOC3 AP2S1 APEH APP APPBP2 ARF4 ARGLU1 ARHGAP1 ARHGAP10 ARHGAP30 ARHGEF10 ARHGEF17 ARHGEF18 ARHGEF7 ARK2N ARL1 ARL16 ARL17A ARL2BP ARL5A ARL6IP5 ARMC1 ARMCX2 ARPP19 ASB8 ASCC1 ASS1 ATF3 ATG14 ATL3 ATOH8 ATP13A1 ATP1A2 ATP1B3 ATP2A2 ATP5F1A ATP5F1C ATP5F1D ATP5ME ATP5PD ATP5PF ATP5PO ATP6AP2 ATP6V0B ATP6V1D ATP6V1G1 ATP9A ATPAF1 ATRAID ATXN2 AURKAIP1 AUTS2 AXIN2 B2M BACE2 BAG3 BAMBI BBX BCL2L13 BCL6 BFAR BLCAP BLOC1S5 BLVRA BMI1 BNIP3 BOD1 BOLA2 BRD7 BRIX1 BRK1 BTBD6 BTF3 BTG2 BUD23 BUD31 C12orf57 C19orf12 C1QBP C1RL C1S C1orf52 C1orf54 C2CD2 C2CD4B C2CD5 C3orf70 C5orf15 C7 C8orf33 C9orf78 CAB39 CACNA1H CACNB3 CALD1 CALM1 CALM2 CALR CALU CAMK2G CAMLG CAMSAP2 CAND2 CAP2 CAPG CAPZA2 CAV1 CAV2 CAVIN1 CAVIN2 CAVIN3 CBS CBX6 CBX7 CCDC102A CCDC107 CCDC12 CCDC25 CCDC3 CCDC50 CCDC59 CCDC6 CCDC71 CCDC90B CCDC9B CCN2 CCNB1IP1 CCND2 CCND3 CCNG2 CCNI CCNQ CCPG1 CCR6 CCT2 CCT3 CCT7 CD151 CD2BP2 CD4 CD46 CD47 CD58 CD83 CD9 CD99 CD99L2 CDC26 CDC42 CDC42EP4 CDC50A CDH11 CDH13 CDH2 CDK19 CDK5RAP1 CDKN1B CDKN2C CDO1 CDR2L CDS2 CEBPB CEBPZ CENPB CERK CERS6 CES3 CETN3 CFH CFI CHAMP1 CHCHD2 CHD8 CHMP4A CHPF CHST3 CHSY1 CHSY3 CHURC1 CIAO2A CIRBP CISD1 CITED2 CKAP4 CKLF CKMT2 CKS1B CLASP1 CLDN12 CLDN5 CLDND1 CLEC14A CLIC4 CLIP3 CLMP CLN5 CLNS1A CLSTN1 CNBP CNIH1 CNIH4 CNN1 CNN3 CNPY2 CNST COA5 COBLL1 COL18A1 COL4A1 COL4A5 COL5A2 COL6A3 COL8A1 COMMD3 COMMD5 COPA COPB1 COPRS COPS4 COPS5 COPS7A COQ8A COX16 COX17 COX5B COX6A1 COX6B1 COX6C COX7A1 COX7A2 COX7B COX7C COX8A COXFA4 CPD CPE CPNE3 CPQ CPSF3 CRBN CREBRF CRIP2 CRK CRLS1 CRY1 CRYAB CRYZ CSF3R CSNK2A2 CSPG4 CSRP1 CSRP2 CTBP1 CTBS CTDSP2 CTDSPL CTHRC1 CTNNA1 CTPS1 CTSZ CUTA CWC15 CX3CL1 CX3CR1 CXCL12 CXCL8 CXXC5 CYB5A CYB5R1 CYBRD1 CYC1 CYP1B1 CYP4X1 CYYR1 DAAM1 DACT3 DAD1 DAG1 DBNDD2 DCAF6 DCAKD DCBLD2 DCTN2 DCTN3 DCTN6 DCUN1D4 DDIT4 DDOST DDRGK1 DDT DDX1 DDX47 DEDD DEGS1 DEK DENND4C DENND6A DERA DERL1 DHRS3 DHRS7 DHX15 DIAPH1 DIMT1 DIP2B DLST DMAC1 DMXL2 DNAJA1 DNAJA2 DNAJB11 DNAJB6 DNAJC10 DNAJC8 DPM1 DPYSL2 DPYSL3 DRG1 DSTN DUSP23 DUSP26 DUSP3 DYM DYNC1I2 DYNC1LI2 DYNLL1 DYNLRB1 DYRK2 DYSF EBF1 EBNA1BP2 ECI1 ECI2 ECPAS EDF1 EDNRA EEF1E1 EEF1G EEF2 EEF2K EFEMP1 EFEMP2 EFHD1 EFNA1 EFNB2 EFR3A EGFLAM EHBP1 EHD1 EI24 EIF1B EIF2B4 EIF2B5 EIF3E EIF3F EIF3I EIF3K EIF4A1 EIF4A2 ELF1 ELK1 ELOB ELOC ELP3 EMC1 EMC4 EMC7 EMILIN1 ENAH ENOPH1 ENPP2 ENY2 EPAS1 EPDR1 EPHB4 EPM2AIP1 EPRS1 EPS15 EPS8 ERGIC1 ERH ERLEC1 ESAM ESYT1 ESYT2 ETFA ETFRF1 ETS2 EVA1C EXOSC10 EZR F2R FABP4 FADS1 FAF2 FAM117B FAM120A FAM13B FAM177A1 FAM217B FAM50B FARSB FAT1 FAU FBH1 FBL FBLN2 FBLN5 FBXO21 FBXO31 FBXO33 FCGBP FCHO2 FCHSD2 FCN1 FCN3 FDFT1 FEM1C FERMT2 FEZ1 FEZ2 FGFRL1 FH FHIP2A FHL1 FHL5 FICD FKBP2 FKBP5 FLNC FMO2 FMOD FNBP1L FNDC3A FOSB FOXC1 FOXJ2 FOXN2 FOXN3 FOXO1 FOXO3 FRG1 FRZB FSTL3 FTH1 FXR1 FYCO1 FZD4 G0S2 GABARAPL2 GADD45A GALNT15 GAPVD1 GARRE1 GAS1 GAS6 GASK1B GATD3 GFM1 GFOD1 GFPT1 GGNBP2 GGPS1 GHITM GHR GID8 GIMAP7 GJA1 GLB1 GLDN GLG1 GLIPR1 GLO1 GLRX GLRX5 GLS GLTP GMDS GNA11 GNB4 GNG10 GOLGA5 GOLPH3 GORASP2 GOT1 GP9 GPD1L GPM6B GPN2 GPX3 GPX4 GRSF1 GSTO1 GTF2A2 GTF2H5 GTF3A GTPBP6 GUCD1 GUK1 GYG1 GYPC H1-2 H2AJ H2AZ1 H2BC12 H3-3B H4C3 HABP4 HACD1 HACD2 HACD3 HACL1 HADH HAUS2 HAUS7 HBA2 HBB HBEGF HBG1 HBG2 HCFC1 HCST HDDC2 HDHD2 HDHD5 HEBP1 HEBP2 HEPH HERPUD1 HES4 HEY2 HEYL HFE HIBADH HIGD1A HINT1 HIPK2 HLA-DQB1 HMGB1 HMGCS1 HMGN1 HMGN4 HNRNPA0 HNRNPAB HNRNPD HNRNPH1 HNRNPU HOXA5 HOXA9 HOXB7 HOXC8 HPF1 HPS6 HRCT1 HSBP1 HSCB HSD17B12 HSP90AA1 HSP90B1 HSPA2 HSPA5 HSPA8 HSPA9 HSPB2 HSPB7 HSPB8 HSPE1 HTRA1 IARS2 ICMT ID1 ID2 ID3 IER3 IFI27 IFITM3 IFNGR1 IFNGR2 IFT25 IFT38 IFTAP IGF2R IGFBP2 IGFBP3 IGFBP5 IGFBP6 IGIP IL11RA IL13RA1 IL1B IL6 IMP4 INMT INSIG2 INTS10 INTS3 IPO11 IRF2BPL ISM1 ISY1 ITGA1 ITGA10 ITGA11 ITGA3 ITGA8 ITGB1 ITM2A ITM2C JAG1 JAM3 JTB KANK1 KAT6A KATNAL1 KBTBD2 KCNA5 KCNMA1 KCNMB1 KCTD10 KCTD20 KCTD3 KDELR1 KHDRBS1 KHDRBS3 KHNYN KIAA1191 KIAA1671 KLF15 KLF9 KLHDC2 KLHL24 KLHL28 KLHL42 KLHL9 KPNA4 KPNB1 LAMA5 LAMB2 LAMC1 LAMTOR3 LAMTOR5 LANCL1 LARP6 LAT2 LCLAT1 LDAF1 LDB2 LDHB LDOC1 LEPROT LEPROTL1 LGALS1 LIMCH1 LIMS1 LIMS2 LLPH LMBRD1 LMCD1 LMO4 LMOD1 LONP2 LPAR1 LPIN1 LPP LRFN3 LRIG1 LRP10 LRP5 LRRC17 LRRC32 LRRC47 LRRC8A LRRFIP1 LSM1 LSM14A LSM2 LSM3 LSM7 LYRM1 LYVE1 MAGOH MALSU1 MAMDC2 MAN2B2 MANBAL MANF MAOA MAP1B MAP1LC3B MAP2K1 MAP2K2 MAP3K5 MAP3K6 MATR3 MBNL2 MCAM MCEE MCM3 MCTS1 MDH1 MDH2 MECOM MED1 MED20 MED28 MED30 MEDAG MEF2C METTL5 MFAP4 MFAP5 MFGE8 MFHAS1 MFSD11 MGP MGST1 MGST2 MGST3 MICOS13 MIF MIMS2 MINDY3 MIS12 MKKS MKNK2 MKRN2 MMADHC MMP12 MMP25 MMUT MNDA MOAP1 MOCS1 MPC1 MPC2 MPRIP MRAP2 MRFAP1L1 MRGBP MRI1 MRPL13 MRPL15 MRPL18 MRPL20 MRPL21 MRPL22 MRPL23 MRPL24 MRPL3 MRPL33 MRPL36 MRPL38 MRPL45 MRPL50 MRPL51 MRPL54 MRPS12 MRPS15 MRPS16 MRPS17 MRPS18B MRPS18C MRPS22 MRPS28 MRPS31 MRPS6 MSANTD4 MSH3 MSH6 MSL3 MSRB1 MSRB3 MT1A MT1E MT1M MT1X MT2A MTCP1 MTDH MTHFD2 MTMR6 MTMR9 MTRF1L MTSS1 MTURN MTX2 MUC1 MXD4 MYADM MYCBP2 MYH10 MYH11 MYL6B MYL9 MYLIP MYO1B MYO1C MYO1D MYO1F MYO9A MYOM1 NAA38 NAP1L4 NARS1 NAV1 NAV2 NBL1 NCF2 NCF4 NCKAP1L NCOA3 NCS1 NDN NDUFA1 NDUFA11 NDUFA12 NDUFA3 NDUFA7 NDUFA8 NDUFA9 NDUFAB1 NDUFAF2 NDUFB10 NDUFB11 NDUFB2 NDUFB3 NDUFB5 NDUFB6 NDUFB7 NDUFS3 NDUFS4 NDUFS5 NDUFS8 NDUFV2 NECTIN3 NEDD8 NEDD9 NENF NET1 NEXN NFE2L1 NFIA NFIB NFIC NFIX NFX1 NGDN NGRN NHP2 NIBAN1 NIF3L1 NIFK NKTR NMD3 NME3 NNMT NOA1 NOL11 NOL7 NOP10 NOP58 NOSIP NOTCH3 NOX4 NPTX2 NR2F6 NR4A2 NR4A3 NRDE2 NSA2 NSFL1C NSMCE4A NSMF NT5C3B NTN1 NTRK1 NUAK1 NUCLEOLIN NUDT9 NUMA1 NUP205 NUP54 NUP88 NXPH3 OGA OGN OPTN ORC6 OS9 OSBP OSBPL5 OSM OSTC OXR1 PACSIN2 PADI4 PAIP2 PAK1IP1 PAK2 PALLD PAM PAPOLA PAPSS2 PARK7 PARM1 PARVA PBX2 PCBP1 PCBP2 PCDH18 PCMT1 PCNP PCNT PCOLCE2 PCSK5 PCYOX1 PDCD10 PDE5A PDE8B PDGFD PDGFRA PDGFRB PDHB PDLIM3 PDPN PDPR PDZRN3 PEA15 PEBP1 PELO PFDN5 PFKM PFKP PFN2 PGM1 PGM5 PGRMC1 PGRMC2 PHACTR2 PHB1 PHF2 PHGDH PHIP PHLDA1 PHPT1 PHYH PIAS1 PIGM PIGP PIGY PIK3R2 PIN1 PJA2 PKD1 PKD2 PLAAT3 PLAC9 PLAUR PLCB2 PLEKHB2 PLEKHG3 PLEKHH3 PLIN3 PLN PLPBP PLPP1 PLPP3 PLRG1 PLS3 PLSCR4 PLXNB1 PMM1 PMP22 PMPCB PNPO PNRC2 POGK POGLUT3 POLE3 POLR2F POLR2G POLR2H POLR2I POLR2J3 POLR3C POLR3GL PPA1 PPA2 PPBP PPFIA1 PPIC PPP1CB PPP1CC PPP1R14A PPP1R2 PPP1R3C PPP2R2A PPP2R2B PPP3CB PPP3R1 PPP4R3B PPP6C PRCP PRDX1 PRDX3 PRDX4 PRDX5 PRDX6 PRKAR1A PRKD1 PRKRA PRMT1 PRNP PROCR PROS1 PRPF31 PRPF8 PRPS2 PRRX1 PRRX2 PRSS23 PRUNE2 PSMA2 PSMA3 PSMA5 PSMA6 PSMB1 PSMB4 PSMB5 PSMB6 PSMB7 PSMC1 PSMC2 PSMC5 PSMD6 PSMD8 PSME1 PSMF1 PSMG1 PSMG2 PTEN PTGIS PTH1R PTMA PTMS PTPN11 PTPN12 PTPRE PTPRF PUM1 PURB PXDN PYGB QDPR RAB10 RAB11A RAB11FIP2 RAB11FIP3 RAB11FIP5 RAB21 RAB22A RAB2B RAB31 RAB34 RAB3GAP1 RAB5C RAB5IF RAB8B RAB9A RABAC1 RABEPK RABGAP1 RABGGTB RAD21 RAF1 RALGAPA1 RAMP1 RARS1 RASL11B RASL12 RAVER2 RB1CC1 RBBP7 RBFOX2 RBIS RBM17 RBM42 RBP1 RBPMS2 RBSN RBX1 RCAN2 RCN1 RCN2 RCOR3 RDH14 RDX RECK REEP1 REEP5 REPIN1 RERG RETREG1 REXO2 RFTN1 RFTN2 RGL1 RGS5 RHOBTB3 RHOQ RHOT1 RIMS3 RLIG1 RNASE4 RNASEH1 RNF14 RNF150 RNF181 RNF19B RNF20 RNF38 RNF7 ROCK1 ROCK2 RPA1 RPA2 RPA3 RPAIN RPF2 RPL10A RPL17 RPL21 RPL23 RPL24 RPL26 RPL27 RPL27A RPL30 RPL31 RPL34 RPL35A RPL36AL RPL37A RPL39 RPL5 RPL6 RPL7 RPL9 RPN1 RPRD1A RPS13 RPS14 RPS15A RPS17 RPS18 RPS21 RPS25 RPS27 RPS27A RPS27L RPS4X RPS5 RPS6 RPS6KA2 RPS6KB1 RPS9 RPUSD4 RRAGA RRM1 RRP36 RSBN1 RSL24D1 RSPRY1 RSU1 RTF2 RTRAF RWDD1 RWDD4 RYBP RYK S100A4 S1PR3 SAA1 SAE1 SAP30 SAR1A SARNP SASH1 SBDS SBSPON SCAMP1 SCARA3 SCARB2 SCD SCMH1 SCOC SCRG1 SCYL1 SDC2 SDC4 SDHA SDHD SDS SEC11A SEC11C SEC31A SEC61G SELENOM SELENOS SELENOT SELL SEMA4A SEPHS1 SERBP1 SERF2 SERGEF SERINC1 SERPINA3 SERPINH1 SESN1 SET SETBP1 SETMAR SF3B6 SFT2D1 SGCA SGCE SH3BGRL2 SH3RF3 SHKBP1 SHMT2 SHROOM3 SIGMAR1 SIK1 SIVA1 SKIC3 SKIC8 SKP1 SLC11A2 SLC15A4 SLC1A3 SLC20A2 SLC22A3 SLC24A3 SLC25A23 SLC25A4 SLC25A43 SLC27A3 SLC2A1 SLC30A5 SLC35A5 SLC35E1 SLC35E3 SLC38A1 SLC38A2 SLC39A1 SLC39A14 SLC41A3 SLC44A1 SLCO3A1 SLIRP SLIT2 SLMAP SLTM SMAD4 SMAD5 SMARCA4 SMARCC1 SMARCD3 SMARCE1 SMIM14 SMIM19 SMIM7 SMNDC1 SMOC2 SMUG1 SNAI2 SNF8 SNIP1 SNRK SNRNP27 SNRPA1 SNRPB2 SNRPF SNRPG SNTB2 SNURF SNX2 SOCS2 SOCS3 SOD1 SORBS2 SORT1 SOWAHC SOX18 SPARC SPARCL1 SPCS1 SPCS2 SPECC1L SPEG SPEN SPIN4 SPINT2 SPIRE1 SPOP SPRY2 SPRYD3 SPTLC1 SPTSSA SRF SRP14 SRP19 SRP9 SRPRB SRPX SRSF2 SRSF8 SS18L2 SSBP1 SSPN SSR1 SSR4 SSU72 ST13 ST3GAL1 STARD7 STAT3 STAU1 STK3 STK36 STOM STRAP STT3A STX2 STX8 SUB1 SUCLG2 SUMF1 SUN2 SUOX SUSD2 SUZ12 SYF2 SYNC SYNM SYNPO2 SYT11 SYVN1 TACC1 TAF15 TAGLN TARS1 TAX1BP1 TBC1D9B TBCA TBL1X TBX2 TC2N TCEA3 TCEAL2 TCEAL3 TCEAL4 TCEAL8 TEAD2 TENT4B TENT5B TEX2 TFPI TGFB1I1 TGFBR2 TGFBR3 TGM2 THAP11 THBS2 THOC2 THOC7 THUMPD1 THUMPD2 TIMM10 TIMM22 TIMP4 TIPARP TIPE3 TJAP1 TKT TLE1 TM2D1 TM9SF2 TM9SF3 TMA7 TMBIM4 TMCO1 TMED2 TMED3 TMED4 TMED5 TMED7 TMED9 TMEM106C TMEM109 TMEM120A TMEM126A TMEM126B TMEM14B TMEM181 TMEM183A TMEM203 TMEM204 TMEM216 TMEM230 TMEM237 TMEM245 TMEM258 TMEM263 TMEM43 TMEM47 TMEM59 TMEM87A TMOD1 TMSB4X TMT1A TMX1 TNC TNS1 TOMM20 TOMM5 TOX2 TPI1 TPM2 TPRG1L TPSAB1 TRA2B TRAK2 TRAM1 TRAPPC4 TRIAP1 TRIM2 TRIM4 TRIM44 TRMT112 TRMT5 TRPC1 TSC22D2 TSC22D3 TSEN15 TSKU TSLIG3A TSPAN3 TSPAN7 TSPAN9 TSPYL1 TST TTC1 TTC27 TUBA1A TUBB1 TUFM TXN TXNDC17 TXNDC5 TXNDC9 TXNIP TXNRD1 UBAC1 UBB UBE2D3 UBE2D4 UBE2E1 UBE2E2 UBE2J1 UBE2N UBE2Q2 UBE2V2 UBE3C UBL3 UBL5 UBLCP1 UBQLN1 UBQLN2 UCHL3 UCP2 UFC1 UFSP2 UGDH UGGT2 UGP2 UNC50 UQCC2 UQCRB UQCRC1 UQCRFS1 UQCRH UQCRHL UQCRQ URI1 USF1 USO1 USP14 USP38 USP9X UTP6 UXT VAMP2 VAMP3 VAMP5 VBP1 VCAN VCP VDAC3 VEZF1 VGLL4 VPS26A VPS29 VPS35 VPS37A VPS41 VPS4B WAS WASHC3 WASL WDFY1 WDR13 WDR41 WDR55 WDR82 WFS1 WSB2 XAB2 XBP1 XPO1 XPR1 YAP1 YARS1 YBX3 YIF1A YIPF6 YWHAB YWHAH YWHAQ ZBED5 ZBTB16 ZBTB20 ZBTB40 ZC3H12A ZCCHC14 ZCCHC24 ZCCHC9 ZDHHC8 ZFAND1 ZFAND2A ZFAND5 ZFHX3 ZFR ZFYVE21 ZHX3 ZMPSTE24 ZMYM6 ZNF148 ZNF207 ZNF22 ZNF223 ZNF25 ZNF275 ZNF358 ZNF385D ZNF428 ZNF462 ZNF532 ZNF627 ZNF689 ZNF791 ZNHIT1 ZRANB2 ZW10 ZYG11B

Column: oncotarget-06-12984-s001.xls-Sheet1-Symbol
Caption: Figure 1a and 1b, respectively. Full lists of differentially expressed genes are given in **Supplemental Table I**
Genes (781): A2M AAMDC ACADL ACAT1 ACTC1 ACTN1 ACTN4 ADAM19 ADARB1 ADGRL2 ADH1A ADH1B ADIRF ADRA1B AEBP1 AGO2 AHCYL1 AKIRIN1 AKR1C3 ALAS2 ALCAM ALDH1B1 ALDH1L1 ALDH3A2 AMFR ANAPC11 ANKRD1 ANKRD35 ANO1 ANXA11 AOC3 AP2S1 APEH APP ARHGAP10 ARHGAP30 ARL6IP4 ARPP19 ASNS ASS1 ATF3 ATG14 ATOH8 ATOSB ATP13A1 ATP1A2 ATP5ME ATP5PF ATP5PO ATP8B2 ATP9A ATRAID AUTS2 BACE2 BAMBI BBX BFAR BHLHE40 BLCAP BLVRA BRD7 BTBD6 BTG2 BUD31 C12orf57 C2CD2 C2CD4B CALR CALU CAMK2G CAMLG CAMSAP2 CAP2 CAV2 CAVIN1 CBS CCDC107 CCDC71 CCDC9B CCL3L3 CCL4L1 CCL4L2 CCNB1IP1 CCNI CCR7 CCT3 CCT7 CD151 CD19 CD2 CD247 CD37 CD63 CD69 CD7 CD74 CD83 CDC42 CDC42EP4 CDC50A CDH13 CDH2 CDKN2C CDO1 CES1 CETN3 CFH CHCHD2 CHD8 CHSY3 CHURC1 CKMT2 CLDN23 CLIC4 CLMP CNIH4 CNN1 CNST COA3 COL18A1 COL1A1 COL1A2 COL4A1 COL8A1 COMMD6 COPRS COPS5 COX17 COX5B COX6B1 COX6C COX7A1 COX7A2 COX7B COX7C CPNE8 CR2 CRYAB CSDC2 CSPG4 CSRP1 CSRP2 CST6 CTBP1 CTLA4 CTPS1 CTSZ CX3CR1 CXCL12 CXCL13 CXCL2 CXCL8 CXXC5 CYC1 DACT3 DAG1 DBT DDB1 DDIT4 DEDD DEGS1 DENND4C DHRS7 DIAPH1 DIMT1 DIXDC1 DLST DNAJA2 DNAJB6 DPM1 DSEL DSTN DUSP2 DUSP26 DUSP3 DUSP5 DVL3 ECI2 EDF1 EDNRA EFEMP1 EFHD1 EGR1 EGR2 EI24 EIF2B4 EIF4A1 ELK1 ELOB ELOC ENY2 ERBB2 ERGIC1 ESYT2 EVA1C EXOSC10 FAHD1 FAM120A FAM13B FAU FBLN5 FBXO32 FCGR3B FCMR FCN1 FERMT2 FEZ1 FGFRL1 FH FHL1 FHL5 FICD FKBP2 FKBP5 FLNC FMOD FOS FOSB FOXC1 FOXN3 FOXO1 FOXO3 FRG1 FRZB FSTL3 FXYD1 FYCO1 G0S2 GALNT15 GANAB GAPDH GASK1B GFOD1 GFPT2 GLDN GLIPR1 GLRX GLRX5 GMDS GNA11 GNB4 GORASP2 GPD1L GPR68 GPX3 GREM1 GSDMB GSTO1 GUK1 GYG1 GYPC H2AJ H2AZ1 H3-3B HACD1 HADH HAUS7 HBA2 HBB HBEGF HBG1 HBG2 HDDC2 HDHD2 HEPH HEY2 HIGD1A HIPK2 HLA-DOB HNRNPH1 HOXA9 HOXB7 HOXC4 HPS6 HRCT1 HSCB HSD17B12 HSPB2 HSPB7 HSPB8 HSPE1 HTRA1 IARS2 ICMT ICOS ID1 ID2 ID3 IER3 IGFBP2 IGFBP3 IGFBP5 IGFBP6 IL10RA IL13RA2 IL1B IL2RB IL6 ILK INMT INPP5A INTS3 IRAG2 ISM1 ITGA10 ITGA11 ITGA3 ITGA5 ITGA8 ITGAL ITGB5 ITK ITPR3 JAG1 JAK1 JUNB KANK1 KCNA5 KCNMA1 KCNMB1 KCTD10 KCTD20 KDELR1 KDM5D KHDRBS3 KIAA1671 KLF15 KLF4 KLF9 KLHDC2 KLHL42 KLHL9 KPNA4 LAMB2 LAMTOR4 LAMTOR5 LARP6 LDAF1 LDOC1 LEF1 LEPROT LGALS1 LGR6 LIMCH1 LIMS2 LLPH LMCD1 LMO3 LMO4 LMOD1 LONP2 LPAR1 LPP LRP1 LRP10 LRPAP1 LRRC17 LRRC47 LRRC8A LRRFIP1 LSM2 LSM3 LSM7 LTB LYRM1 LYVE1 MAGOH MAN2B2 MANBAL MANF MAOA MAP1B MAP1LC3B MAP3K5 MAP3K6 MAPKAPK2 MCAM MDH1 MEF2C MFAP4 MFGE8 MFHAS1 MFSD11 MGP MGST3 MICOS13 MID1IP1 MIMS2 MINDY3 MKKS MMP12 MOCS1 MPC1 MRAP2 MRPL23 MRPL33 MRPL38 MRPL54 MRPS16 MRPS17 MRPS18C MRPS21 MRPS28 MSL3 MSRB1 MSRB3 MT1A MT1E MT1M MT1X MT2A MTHFD2 MTRF1L MUC1 MXRA5 MXRA7 MYDGF MYH10 MYL6B MYL9 MYLIP MYLK MYO1C MYO1D MYOM1 NAA38 NAGLU NAV2 NBPF10 NBPF20 NCS1 NDUFA11 NDUFA12 NDUFA8 NDUFAB1 NDUFAF2 NDUFB10 NDUFB3 NDUFB6 NDUFB7 NDUFS3 NDUFS4 NDUFS5 NECTIN3 NENF NET1 NEXN NFATC2IP NFIA NFIC NFKBIZ NFX1 NHP2 NIBAN1 NKTR NLRP3 NME1 NNMT NOL7 NOSIP NOTCH3 NOX4 NPTN NPTX2 NQO1 NR2F6 NR4A2 NR4A3 NSMF NTN1 NTRK1 NUPR1 NXPH3 OGN OGT OSBPL2 OSM P2RY8 PACSIN2 PADI4 PAK1IP1 PALLD PARM1 PCDH7 PCOLCE2 PCYOX1 PDCD10 PDE5A PDE8B PDGFA PDLIM3 PEBP1 PFDN5 PFDN6 PFKFB3 PGM5 PGRMC1 PGRMC2 PHB1 PHGDH PHPT1 PHYH PIAS1 PIGM PIGX PIK3R1 PIM1 PJA2 PKD2 PLAC9 PLAUR PLEKHB2 PLN PLP2 PLPP3 PLS3 PLXNB1 PMM1 POLR2I POLR2J3 POLR3C PPM1B PPP1CB PPP1R14A PPP1R15A PPP1R3C PRCP PRDM16 PRDX1 PRMT1 PROCR PROS1 PRRX2 PRUNE2 PSMA1 PSMA3 PSMA6 PSMB7 PSMC5 PSMD6 PTGIS PTGS2 PTH1R PTPN11 QSOX1 RAB11A RAB11FIP3 RAB27A RAB34 RAB5C RABAC1 RABGAP1 RAMP1 RASAL3 RASL12 RBIS RBMS1 RBP1 RBPMS2 RBSN RBX1 RCAN2 RCN1 RDH14 RECK REEP5 RGS16 RGS2 RGS5 RHOBTB3 RHOC RHOQ RIMS3 RIPOR2 RLIG1 RNASEH1 RNF150 RNF181 ROCK1 ROCK2 RPF2 RPL10A RPL17 RPL21 RPL24 RPL26 RPL27A RPL31 RPL34 RPL35A RPL36AL RPL37A RPL39 RPL7 RPL7A RPLP1 RPS14 RPS15A RPS17 RPS18 RPS21 RPS25 RPS27A RPS27L RPS29 RPS3A RPS5 RRAGC RRAGD RSL24D1 RSU1 RTRAF RUNX3 RWDD1 S100A4 S1PR3 SBDS SBSPON SCRG1 SDC2 SDC4 SELE SELENOK SELENOM SELL SEMA4A SERGEF SERPINA3 SET SF3B6 SFRP2 SFRP4 SGCA SHROOM3 SIK1 SIVA1 SKIC3 SLC1A3 SLC20A2 SLC24A3 SLC25A4 SLC27A3 SLC2A3 SLC38A2 SLC39A1 SLC39A14 SLC43A3 SLIRP SLMAP SMAP2 SMARCD3 SMOC2 SNF8 SNTB2 SOCS3 SOD1 SORBS1 SORBS2 SORT1 SPARCL1 SPEG SPINT2 SPIRE1 SPOCK2 SPOP SPR SPRY2 SPRYD3 STARD8 STOM STX8 SUN2 SVIL SYF2 SYNC SYNPO2 SYVN1 TBC1D10C TBCA TBL1X TBX2 TBXA2R TCEA3 TCEAL2 TCEAL3 TCEAL4 TDG TENT4B TENT5A TENT5B TGFB1I1 TGFBR3 TGIF1 THUMPD1 THUMPD2 THY1 TIMP4 TIPE3 TLE1 TMA7 TMBIM1 TMED1 TMED4 TMEM106C TMEM119 TMEM120A TMEM126B TMEM14B TMEM181 TMEM203 TMEM204 TMEM43 TMEM47 TMEM50B TMOD1 TMT1A TNFAIP3 TNPO1 TOMM22 TOMM5 TPD52L2 TPM2 TPRG1L TPRKB TRAK2 TRMT112 TRPC1 TSLIG3A TUFM TUT7 TXN TXNDC17 TXNIP TXNRD1 UBB UBD UBE2E1 UBL5 UCP2 UFSP2 UQCRB UQCRC1 UQCRH UQCRQ USF1 USO1 USP36 VEZF1 VPREB3 VPS26A VPS35 WAS WDR13 WDR20 WDR55 WFS1 WSB2 XAB2 XPR1 YIF1A YIPF6 ZBED5 ZBTB16 ZBTB40 ZC3H12A ZDHHC9 ZFHX3 ZFP42 ZFR ZFYVE21 ZHX3 ZNF207 ZNF25 ZNF358 ZNF385D ZNF428 ZNF462 ZNF526 ZNF532 ZNHIT1 ZW10

Column: oncotarget-06-12984-s002.xls-Sheet1-Symbol
Caption: 1b, respectively. Full lists of differentially expressed genes are given in Supplemental Table I, **Supplemental Table II**
Genes (942): A2M AAMDC ABCG1 ABR ACADL ACAP1 ACAT1 ACSL1 ACTA1 ACTC1 ACTG2 ACTN1 ACTN4 ACVR1 ADAM19 ADAMTS8 ADAMTSL2 ADARB1 ADGRL2 ADH1A ADH1B ADI1 ADIRF ADRA1B ADSS1 AEBP1 AGO2 AKIRIN1 AKR1C3 ALCAM ALDH1A3 ALDH1L1 ALDH2 ALDH3A2 ALOX15B ALPK2 ANAPC11 ANKRD1 ANKRD35 ANKRD36B ANO1 ANXA11 AOC3 AP1S2 AP2S1 APEH APLNR APP ARHGAP10 ARHGAP30 ARHGEF17 ARL16 ARL6IP4 ARPP19 ASS1 ATG14 ATM ATOH8 ATOSB ATP1A2 ATP5PF ATP6AP1 ATP8B2 ATP9A AUTS2 AXL BACE2 BAMBI BANK1 BBX BCL11A BCL11B BCL2L2 BHLHE40 BIRC3 BLCAP BLK BLVRA BRAT1 BRD7 BTBD6 BTG2 BTN3A2 C12orf57 C1QTNF1 C2CD2 C2CD4B C3 C5orf46 C6orf47 C8orf33 CALD1 CALR CALU CAMK1G CAMK2G CAMLG CAND2 CAP2 CASQ2 CAV2 CAVIN1 CAVIN3 CBS CBX6 CCDC107 CCDC3 CCDC71 CCDC9B CCL21 CCL3L3 CCL4L1 CCL4L2 CCNB1IP1 CCNI CCR7 CCT3 CCT7 CD151 CD163 CD19 CD2 CD24 CD247 CD37 CD3D CD6 CD63 CD69 CD7 CD74 CD79A CD79B CD83 CD8A CD9 CD99 CDC42 CDC42EP4 CDC50A CDH13 CDH2 CDK12 CDO1 CES1 CFDP1 CFH CH25H CHCHD6 CHST3 CHSY3 CKMT2 CLDN12 CLDN23 CLIC4 CNIH4 CNN1 COA3 COL18A1 COL1A1 COL1A2 COL4A1 COL8A1 COMMD9 COMP COPRS COPS5 CORO1A COX14 COX17 COX20 COX5B COX6A1 COX6B1 COX6C COX7A1 COX7A2 COX7B COX7C COXFA4 CPE CR2 CRYAB CSDC2 CSPG4 CSRP1 CSRP2 CST6 CTBP1 CTNNA1 CTPS1 CTSZ CX3CL1 CX3CR1 CXCL12 CXCL13 CXCL2 CXCL8 CXCR4 CXXC5 CYB5R1 CYC1 CYFIP2 DACT3 DAG1 DBI DBNDD2 DBT DDAH2 DDIT4 DDOST DDT DEDD DEGS1 DENND4C DEPP1 DEXI DGKA DHRS3 DHRS7 DIMT1 DIXDC1 DLST DNAJB6 DSEL DSTN DUSP26 DUSP3 DUSP5 DYRK4 ECI1 ECI2 ECM1 EDNRA EFEMP1 EFHD1 EGLN2 EGR2 EHD2 EI24 EIF2B4 EIF4A1 ELK1 ELOB ELOC ENG ENTREP3 ENY2 ERBB2 ERH ESAM ESD ESYT1 ESYT2 EVA1C EXOG EXOSC10 FABP3 FAHD1 FAM20C FAM50A FANCE FAT3 FBLN5 FBXO32 FCGBP FCGR3B FCMR FCN1 FCN3 FCRL2 FCRL5 FCRLA FDCSP FERMT2 FEZ1 FGFRL1 FH FHL1 FHL5 FIBIN FKBP11 FKBP2 FKBP5 FLNA FLNC FMOD FNBP4 FNDC1 FOS FOSB FOXC1 FOXD2 FOXN3 FOXO3 FRG1 FRZB FSTL3 FXR2 FXYD1 FYCO1 GALNT15 GANAB GAPDH GAPT GCHFR GFOD1 GFPT2 GLDN GLIPR1 GLRX GLRX5 GMDS GNA11 GNB4 GNG2 GPD1L GPR183 GPR68 GPX3 GREM1 GRIA2 GSDMB GSTCD GSTO1 GUK1 GYG1 GZMB GZMK H2AJ H3-3B H4C3 HABP4 HACD1 HADH HAUS7 HBA2 HBB HBEGF HBG1 HBG2 HDDC2 HDHD2 HDHD5 HEBP1 HEBP2 HEPH HERPUD1 HEY2 HIGD1A HIPK2 HLA-DOB HLA-E HNRNPH1 HNRNPUL2 HPS6 HRCT1 HS3ST2 HSCB HSD17B12 HSPA2 HSPB1 HSPB2 HSPB7 HSPB8 HTRA1 IARS2 ICAM3 ICMT ICOS ID1 ID2 ID3 IFITM3 IFNA8 IGF2R IGFBP2 IGFBP3 IGFBP6 IL10RA IL11RA IL13RA2 IL17B IL1B IL2RB IL6 IL7R INMT INPP5A INTS3 IRAG1 IRAG2 ISG20 ITGA1 ITGA10 ITGA3 ITGA5 ITGA8 ITGAL ITGB5 ITK ITPK1 ITPR3 JAG1 JAK1 JPH2 JSRP1 JUNB KANK1 KCNA5 KCNAB1 KCNK3 KCNMA1 KCNMB1 KCTD10 KCTD20 KDELR1 KDM5D KHDRBS3 KIAA1671 KLC1 KLF15 KLF9 KLHDC2 KLHL30 KLHL42 KPNA4 KRT8 LAMB2 LAMTOR4 LAMTOR5 LAPTM4A LARP6 LDAF1 LDB3 LDOC1 LEF1 LEPROT LGALS1 LGALS3 LGR6 LIMCH1 LIME1 LIMS2 LMCD1 LMO3 LMOD1 LONP2 LPAR1 LPCAT3 LPP LRIG1 LRP1 LRP10 LRPAP1 LRRC41 LRRC47 LRRC8A LRRFIP1 LRRN2 LSM3 LSM7 LTAP1 LTB LTBP4 LTBR LUM LYRM1 MAFF MAGOH MAN2B2 MANBAL MAOA MAP1B MAP3K5 MAP3K6 MAP3K7CL MBNL1 MCAM MCOLN2 MERTK MFAP4 MFGE8 MFHAS1 MFSD11 MGAT1 MGP MGST3 MICOS13 MID1IP1 MIMS2 MINDY3 MOCS1 MOXD1 MPC1 MRAP2 MRPL16 MRPL23 MRPL33 MRPL38 MRPL54 MRPL55 MRPS12 MRPS16 MRPS21 MRPS28 MRPS6 MSRB1 MSRB3 MT1A MT1E MT1G MT1M MT1X MTHFD2 MTMR11 MTRF1L MUC1 MUSTN1 MXRA5 MXRA7 MYDGF MYH10 MYH11 MYL6B MYL9 MYLIP MYLK MYO1D MYOM1 NAA38 NAGLU NAV2 NBPF10 NCS1 NDUFA11 NDUFA12 NDUFA8 NDUFAB1 NDUFAF2 NDUFB10 NDUFB3 NDUFB6 NDUFB7 NDUFS3 NDUFS5 NDUFS8 NECTIN3 NENF NET1 NEXN NFATC2IP NFIA NFIC NFKBIZ NFS1 NHP2 NIBAN1 NIBAN3 NKG7 NKIRAS2 NKTR NNMT NOSIP NOTCH3 NPTN NPTX2 NQO1 NR2F1 NR2F6 NR4A2 NR4A3 NSMF NTF3 NTN1 NTRK1 NUMA1 NUPR1 NXPH3 OGN OGT OSBPL2 OSBPL3 OSR1 P2RY8 PACSIN2 PACSIN3 PADI4 PALLD PARM1 PASK PCDH20 PCDH7 PCOLCE2 PCYOX1 PDCD10 PDE5A PDE7A PDGFA PDLIM3 PDZRN3 PEBP1 PELI1 PFDN5 PFDN6 PFKP PGM5 PGRMC1 PHB1 PHGDH PHPT1 PHYH PIAS1 PID1 PIGM PIGX PIK3R1 PIM1 PIM2 PJA2 PKD2 PLAAT3 PLAC8 PLAC9 PLD5 PLEKHB2 PLEKHG3 PLEKHH3 PLN PLOD1 PLP2 PLS3 PLXNB1 PMM1 PNOC POFUT1 POLR2C POLR2H POLR2I POLR3C POLR3F POPDC1 POU2AF1 PPARG PPP1CB PPP1R12C PPP1R14A PPP1R3C PPP2R2B PRDM16 PRDX1 PRKCQ PROCR PROS1 PRRX2 PRUNE2 PSMA6 PSMB5 PSMB7 PSMC5 PSMD4 PSMD6 PSMD8 PSORS1C1 PTGS2 PTH1R PTN PTPN11 PTPRCAP PVRIG PXMP2 PYGB QSOX1 RAB11FIP3 RAB13 RAB27A RAB34 RAB5C RABEPK RABGAP1 RAD23A RAMP1 RASAL3 RASL12 RBFOX2 RBIS RBM33 RBM42 RBMS1 RBP1 RBPMS RBPMS2 RBX1 RCAN2 RCSD1 RDH11 REEP5 RERG RGS16 RGS2 RGS5 RHOB RHOBTB3 RHOC RHOQ RIC8B RILPL1 RIMS3 RIPOR2 RNASEH1 RNF150 RNF181 ROCK1 ROCK2 RPL17 RPL21 RPL24 RPL26 RPL27A RPL31 RPL37A RPL39 RPL7A RPLP1 RPS15A RPS17 RPS21 RPS24 RPS25 RPS27A RPS29 RRAGC RRAGD RRAS RSU1 RTRAF RUNX3 RUSC2 RWDD1 S100A4 S100A6 S1PR3 SAMD4B SBDS SBSPON SCAP SCG2 SCRG1 SDC2 SDC4 SEC61G SELE SELENOM SELL SEMA4A SEMA4D SERGEF SERINC1 SERPINA3 SET SETD3 SETMAR SFRP1 SFRP2 SFRP4 SGCA SHROOM3 SIK1 SIRPA SIVA1 SLC1A3 SLC20A2 SLC24A3 SLC25A4 SLC27A3 SLC2A3 SLC2A8 SLC38A2 SLC39A1 SLC39A14 SLC43A3 SLC47A1 SLIRP SLMAP SMAD6 SMAP2 SMARCD3 SMOC2 SNAPIN SNF8 SOBP SOCS3 SOD1 SORBS2 SORBS3 SORT1 SP140 SPARCL1 SPEG SPINT2 SPIRE1 SPOCK2 SPON1 SPOP SPR SPRY2 SPRYD3 ST13 ST3GAL1 STARD8 STK17B STOM STX8 SUN2 SVIL SYDE1 SYF2 SYNC SYNM SYNPO2 SYT11 TADA3 TAGLN TAOK1 TBC1D10C TBL1X TBXA2R TCEA3 TCEAL1 TCEAL2 TCEAL3 TCEAL4 TCEAL8 TCEAL9 TDG TDO2 TEAD3 TENT4B TENT5A TENT5B TENT5C TES TEX2 TGFB1I1 TGFBR3 THBS1 THBS4 THOC2 THY1 TIMD4 TIMP4 TIPE3 TJAP1 TKT TLE1 TMA7 TMBIM1 TMED1 TMEM106C TMEM119 TMEM120A TMEM126B TMEM43 TMEM47 TMOD1 TNFAIP3 TNFRSF13B TNFRSF4 TNPO1 TNS1 TOMM22 TP53INP1 TPD52L2 TPM2 TPRG1L TPSAB1 TRAF3IP3 TRAK2 TRANK1 TRIM22 TRMT112 TSLIG3A TSPO TUFM TUT7 TXN TXNDC17 TXNIP UBA52 UBD UBL5 UCP2 UFSP2 UGGT2 UGP2 UQCRB UQCRC1 UQCRH UQCRQ USB1 USF1 VAMP3 VASN VAT1 VEZF1 VPREB3 VPS26A VPS37A WAS WDR13 WDR20 WDR55 WFDC1 WFS1 WSB1 WSB2 XAB2 XPR1 YAP1 YBX1 YIF1A YIPF6 YWHAH YY1 ZBED5 ZBP1 ZBTB16 ZBTB40 ZBTB47 ZC3H12A ZFHX3 ZFR ZFYVE21 ZHX3 ZNF25 ZNF358 ZNF385D ZNF428 ZNF503 ZNF532 ZNHIT1 ZW10

Column: oncotarget-06-12984.nxml--Symbol
Caption: increased in small AAA but not large AAA biopsies compared to normal controls (Table **6**)  Validation of genes differentially expressed in AAA or AOD by qRT-PCRCTLA4Normal controlLarge AAASmall AAACD8ANKTRUCP2
Genes (35): ACADL ACAT1 ALDH1B1 ALDH2 ALDH3A2 ALDH9A1 ATP5F1C ATP5F1D ATP5PF C1QBP C1RL C1S C7 CD46 CFH CFI COX5B COX6A1 COX6B1 COX6C COX7C MCEE MMUT NDUFA3 NDUFA7 NDUFB3 NDUFB6 PDHB SDHA SDHD TPI1 UCP2 UQCRB UQCRFS1 UQCRH
